Gene lists read by software from the paper's tables and supplementary files (Rummagene). Names were converted to human gene symbols, whatever the organism studied; row order is not kept.

Genes (20): TMEM88, NEO1, MLH1, CDH2, RASSF1, DNAJC15, MSH2, CLDN4, NAGA, ABCB1, SERPINE1, DACT1, SLC6A14, TRIB2, RGS10, MEST, ABCG2, PTEN, BRCA1, VIM
Column: HSR2-6-e1235.nxml--Gene
Caption: DNA methylation is mediated by DNA methyltransferases (DNMT**1**)  Selected genes whose aberrant promoter methylation statuses are associated with chemoresistant ovarian cancerABCB1ABCG2BRCA1CDH2c‐FOSCLDN4DACT1ITFAVMCJMESTMLH1MSH2NAGANEO1PTENRASSF1ARGS10SERPINE1SFRPs (SFRP1‐5)SLC6A14TMEM88TRIB2VIM

Paper: PMC10140645
